Paper: PMC4120652
Source: Rummagene, which extracts columns of genes from supplementary tables. Genes are given as human symbols even where the study used another organism, and not in the table's order.

Column: biores.2014.0011.nxml-Table-Gene
Caption: four copies of EGFR and no detectable chromosomal aberrations in HER2, ALK, or KRAS (**Table 2**)  Reported Cancer Causal Genes in Lung AdenocarcinomasaEGFRHER2 (ERBB2)ALKKRASMYCBRAFTP53RB1
Genes (7): ALK, BRAF, EGFR, KRAS, MYC, RB1, TP53
